Source: Rummagene, which extracts columns of genes from supplementary tables. Genes are given as human symbols even where the study used another organism, and not in the table's order.

Genes (6): CCR7 CD4 CD80 CD86 CD8A MRC1
Column: 12951_2025_4016_MOESM2_ESM.docx-1-Antibody

Paper: PMC12879480
